Gene lists read by software from the paper's tables and supplementary files (Rummagene). Names were converted to human gene symbols, whatever the organism studied; row order is not kept.

Genes (102): ABCC1, ACE, ACHE, ACP3, ADA, ADH1A, ADRB1, ADRB2, ADRB3, AGTR1, AKR1B1, AKR1C3, ALOX12, ALOX15, CA1, CA12, CA2, CASP9, CBR1, CDK2, CHRM1, CHRM2, CPA1, CYP11B1, CYP11B2, CYP19A1, CYP1A1, CYP1B1, CYP2A6, CYP2C9, DHFR, DNMT1, DPP4, ESR1, ESR2, FABP3, FABP4, FABP5, FDFT1, FDPS, GALR3, GGPS1, GLRA1, GLRA2, GPBAR1, GPER1, GRIA1, GRIA2, GRIA4, HMGCR, HSD17B1, HSD17B3, HSP90AA1, HSP90AB1, IARS1, IDE, KARS1, KCNH2, LSS, LTA4H, MAPK14, MC1R, MIF, NOS2, NR0B1, NR3C1, NR3C2, OPRD1, OPRK1, OPRM1, OXER1, PDE4A, PDE4B, PDE4C, PDE4D, PGR, PPARA, PPARD, PPARG, PRKCB, PRKCE, PTGS1, PTGS2, PTPN1, RBP4, RELA, RORA, RORC, SHBG, SLC10A2, SLC22A11, SLC22A6, SLC6A2, SLC6A3, SLC6A4, SLCO1B1, TAAR1, TAS2R31, TLR2, TOP1, VDR, XDH
Column: 12918_2017_486_MOESM4_ESM.doc-0-Target
Caption: expressed in keratinocytes and 5 targets that are only expressed in melanocytes (Additional file **4**)  The information of tissue-specific targets. (DOC 144 kb) (DOC 144 kb)

Paper: PMC5691595
